Paper: PMC7846961
Gene lists read by software from the paper's tables and supplementary files (Rummagene). Names were converted to human gene symbols, whatever the organism studied; row order is not kept.

Column: bsr-41-bsr20202269.nxml--Predicted_functional_partners
Genes (10): CDK2 MCM10 CDK4 ORC4 CDK1 CDKN1B CDK6 CDKN1C CDKN1A IFNAR1
